Gene lists read by software from the paper's tables and supplementary files (Rummagene). Names were converted to human gene symbols, whatever the organism studied; row order is not kept.

Genes (6): CHAT GAPDH IL10 NOS1 PPIA RPS15
Column: 10020_2020_Article_206.nxml--Primer
Caption: for 45 cycles. Gene expression levels of tumor necrosis factor alpha (TNF-α), IL-8 and IL-**1**  Primer sequencesRPS15GAPDHPPIAIL-8IL-10TNF-αnNOSCHAT

Paper: PMC7469100
